Paper: PMC10049676
Source: Rummagene, which extracts columns of genes from supplementary tables. Genes are given as human symbols even where the study used another organism, and not in the table's order.

Column: ijerph-20-05119.nxml--Factor_1
Caption: the more the value approaches one, the more reliable it becomes, as shown in **Table 2**  Cronbach’s alpha α tests and factor loadingsARSDJITCICFSPCEIEPSPEVP
Genes (6): AR, CFTR, NDUFB6, SERPINB1, TFF2, UCN3
